Paper: PMC8591342
Gene lists read by software from the paper's tables and supplementary files (Rummagene). Names were converted to human gene symbols, whatever the organism studied; row order is not kept.

Column: main.nxml--Unnamed_0
Caption: It could be seen from **Table 1**  The improved acid and alkali treatment process of three fruitsSatsumamandarinMA1MA2MA3SweetorangeOA1OA2OA3GrapefruitCA1CA2CA3Satsuma mandarin
Genes (9): CA1, CA2, CA3, CACNA1F, CD47, GPR143, PNMA1, PNMA2, PNMA3
